Paper: PMC4927145
Source: Rummagene, which extracts columns of genes from supplementary tables. Genes are given as human symbols even where the study used another organism, and not in the table's order.

Column: medscimonit-22-2202.nxml--Gene
Caption: we identified 8 polymorphisms on chromosome 1 that may be associated with PE susceptibility (**Table 1**)  Meta analysis of eight polymorphisms and PE susceptibilityCaucasiansF5AGTrs4762MTHFRrs1801133IL-10rs1800871LEPR
Genes (5): AGT F5 IL10 LEPR MTHFR
